Gene lists read by software from the paper's tables and supplementary files (Rummagene). Names were converted to human gene symbols, whatever the organism studied; row order is not kept.

Genes (5): IFNB1, IL6, ISG15, MX1, TNF
Column: 41467_2025_63085_MOESM6_ESM.xlsx-Fig5c-Unnamed_0

Genes (6): BTG3, IFNB1, IL6, ISG15, MX1, TNF
Column: 41467_2025_63085_MOESM6_ESM.xlsx-SFig6c-Unnamed_0

Paper: PMC12365020
